Source: Rummagene, which extracts columns of genes from supplementary tables. Genes are given as human symbols even where the study used another organism, and not in the table's order.

Genes (237): SRCAP, LRRC8D, SOX4, CD320, MAML1, PRNP, R3HDM2, ARL6IP5, TMEM150C, ID3, CHSY1, EPHA7, NEUROD1, LRRC8B, CELSR3, CBX2, ADGRL3, NR1D2, TP73, CEP170B, NETO2, HECA, KLF13, PITX2, HIVEP2, USP54, TRIL, ITPK1, FBXL4, ZNF618, AUNIP, FUCA1, GAS1, LYPD1, UBOX5, TGFB1, ARHGEF4, P2RX5, SIRT3, PLXNA2, P3H4, ZSWIM4, FEM1C, CD83, GUCD1, ATRIP, ICMT, RNPEPL1, POLR3H, SYNGR2, NR4A2, GRWD1, NAB2, MANSC1, E2F2, FAM222A, EPOP, NXT1, RBSN, CCDC149, SACK1D, FAM111B, ENC1, BOK, ANTXR2, B3GNT9, ISG20L2, EGR1, B3GAT2, KDELR3, ZNF525, PRIMA1, ZNF391, RTL8B, CITED2, ARL4A, KIAA1755, TRAF5, CHDH, BTBD3, ITGA5, PLEKHM3, STX6, UBALD1, PELI2, DSEL, SATB1, BTBD7, CXXC4, LRFN1, PRMT2IP, ASPNAT, THBS1, CHST14, DUSP5, FEN1, CDCA4, CCNJL, BTD, ARSD, RBPJ, DHRS3, CELSR2, CRTC3, ZNF384, KCNH2, MEX3C, IGSF3, ZBTB47, PPARA, TCAF1, ZNF730, SLC2A10, BCORL1, CDH11, GRIK3, PPP1R9A, KBTBD8, B3GNT5, VPS37B, DIPK1A, FZD2, HSDL1, RNF26, RNF103, INSR, PCDH18, RAPH1, PIK3R1, AR, NR2F1, PEX10, CNNM4, BMI1, SLC38A12, LRP3, ZHX2, KCTD12, FBXL12, SDC1, BTG1, JUND, LYN, SOX8, GASK1A, PCDH19, PTCHD1, NR4A1, RWDD2A, EGR2, KLHL11, PRICKLE1, SIX5, PAQR7, FNTB, GLCE, CLMP, DEDD2, NDOR1, MLXIP, APCDD1, TNRC6C, GPR176, PCDHB14, EXOSC6, DGCR2, KLHL42, LRRC75A, TMT1B, MRGBP, C3orf70, EMILIN3, PTPN21, TIPE1, MEX3D, TRIM62, TMEM158, POLR3D, SUFU, CCDC14, ZNF608, HSPA12A, FARS2, ATOH8, EEPD1, BCL9, ADARB1, RESF1, FAM117B, NDP, PDGFC, PCDHA1, ENDOD1, DACT1, PRMT6, OPN3, RABIF, NHSL3, PXYLP1, VPS18, FIBIN, INSM1, MESD, SIK3, SLITRK2, MAF1, BEGAIN, ZBTB12, TNFRSF11B, NR1H3, AEBP1, SIRPA, SIMC1, MYC, CORO2B, PRDM11, SEMA6D, TMEM117, KLF4, RELA, MBNL2, DUSP3, CDC42EP4, MECP2, TRMT9B, SOWAHC, GAL3ST4, RAB11FIP5, ID2, IL17RB, PODXL2, C11orf71, TGIF2, ASB13, NUDT10, PLD6, TNC
Column: 41467_2020_20379_MOESM7_ESM.xlsx-UP_RNAoverlapRIP-Gene_Name
Caption: performed RNA immunoprecipitation sequencing (RIP-seq) in GSC11 cells for YTHDF2 associated RNAs, which identified 39**4**  Supplementary Data 4

Genes (236): B3GNT9, LRRC8D, P3H4, TIPE1, ARSD, TMEM117, CHDH, TGIF2, DUSP5, E2F2, RBPJ, ASB13, CCDC149, SYNGR2, TNFRSF11B, CITED2, DHRS3, HSDL1, EGR2, GPR176, PTPN21, TRIL, NR1H3, B3GNT5, PRNP, PEX10, SOX8, MYC, FAM117B, HSPA12A, ZBTB47, ZSWIM4, NEUROD1, JUND, VPS37B, LRRC8B, FIBIN, PRIMA1, MBNL2, SLC2A10, P2RX5, GAS1, INSR, INSM1, FARS2, CELSR3, ATOH8, TCAF1, PXYLP1, LRP3, TGFB1, CRTC3, PLD6, EMILIN3, RELA, TRAF5, DGCR2, ADGRL3, IGSF3, ZNF730, EXOSC6, BCL9, APCDD1, GRWD1, ADARB1, USP54, CHST14, RNF26, ARL6IP5, AEBP1, ZNF391, MRGBP, C11orf71, BOK, ID2, PTCHD1, PCDHA1, MECP2, GRIK3, TRMT9B, FZD2, NAB2, PRMT2IP, POLR3H, ISG20L2, LRRC75A, MESD, KLHL11, PLXNA2, FEM1C, NDOR1, RWDD2A, CDCA4, BTBD3, KCNH2, CXXC4, CHSY1, CD83, UBALD1, DSEL, TMT1B, ZNF608, SIMC1, TP73, ZNF384, RTL8B, LRFN1, GUCD1, ENC1, NDP, MEX3C, SIX5, RNF103, FNTB, FAM111B, ZBTB12, KCTD12, KLF4, PDGFC, EPHA7, SIK3, TNC, UBOX5, MANSC1, GLCE, GAL3ST4, SRCAP, KBTBD8, TMEM150C, NR1D2, SDC1, PITX2, CEP170B, DIPK1A, RAPH1, B3GAT2, NHSL3, RBSN, BMI1, SLITRK2, ZNF618, OPN3, PCDH18, SOWAHC, KIAA1755, PRDM11, PAQR7, IL17RB, C3orf70, NR4A1, BTG1, STX6, GASK1A, CLMP, TMEM158, KDELR3, MLXIP, SACK1D, NR2F1, CD320, ENDOD1, FEN1, EEPD1, CDH11, RNPEPL1, FBXL4, POLR3D, PLEKHM3, NETO2, PIK3R1, PPP1R9A, EGR1, CDC42EP4, RAB11FIP5, SIRT3, CCDC14, AR, CNNM4, CCNJL, ARHGEF4, PPARA, FUCA1, PCDH19, PELI2, PRMT6, TNRC6C, ASPNAT, CELSR2, SEMA6D, VPS18, THBS1, NUDT10, R3HDM2, ITPK1, ID3, DUSP3, HIVEP2, ARL4A, DACT1, SOX4, BCORL1, EPOP, ITGA5, ICMT, FBXL12, ZHX2, KLHL42, MAF1, ZNF525, SATB1, BTBD7, HECA, RESF1, DEDD2, SUFU, ANTXR2, MAML1, PODXL2, LYPD1, SLC38A12, SIRPA, AUNIP, CORO2B, KLF13, LYN, CBX2, FAM222A, BEGAIN, TRIM62, PRICKLE1, NR4A2, BTD, PCDHB14, MEX3D, NXT1, RABIF
Column: 41467_2020_20379_MOESM7_ESM.xlsx-UP_RNAoverlapRIP-Gene_ID
Caption: performed RNA immunoprecipitation sequencing (RIP-seq) in GSC11 cells for YTHDF2 associated RNAs, which identified 39**4**  Supplementary Data 4

Genes (17): SIRPA, SIRT3, CELSR3, ATOH8, USP54, RBSN, KIAA1755, RNF103, PCDHA1, RWDD2A, PRNP, ZBTB47, PRDM11, HSPA12A, HIVEP2, ITPK1, NR1H3
Column: 41467_2020_20379_MOESM8_ESM.xlsx-Significant_Negative-Gene_Name
Caption: its function by destabilizing its target mRNAs in the cytoplasm or preventing demethylation of **5**  Supplementary Data 5

Genes (171): TNFRSF11B, ID3, ID2, NEUROD1, E2F2, PCDH18, PPARA, PTCHD1, NR4A2, LRRC8B, BOK, DHRS3, GAL3ST4, P2RX5, SACK1D, LRFN1, LRP3, LYPD1, GUCD1, RESF1, GRWD1, ZNF391, NR2F1, TRIL, RBPJ, PODXL2, ZBTB47, OPN3, BTBD3, SOX8, TNC, DUSP3, AUNIP, ASPNAT, STX6, ICMT, SIK3, ANTXR2, INSR, GLCE, B3GNT5, RBSN, CBX2, SIRT3, ARSD, ZBTB12, CEP170B, PRMT6, TGFB1, PCDH19, FBXL12, GAS1, PXYLP1, ITPK1, R3HDM2, CHST14, CDCA4, FBXL4, NDP, HIVEP2, MESD, CITED2, RWDD2A, NETO2, TGIF2, SIX5, PRIMA1, NR4A1, CDC42EP4, SOWAHC, FAM111B, CD83, RABIF, AR, ENDOD1, KLF4, USP54, CD320, UBALD1, SLC2A10, KDELR3, BTD, DIPK1A, SYNGR2, ITGA5, MAML1, CHSY1, PEX10, PLXNA2, DGCR2, BEGAIN, ARL6IP5, MEX3D, TRMT9B, TMT1B, FNTB, SATB1, FZD2, SLITRK2, CELSR2, KLHL11, TCAF1, NR1H3, CHDH, DSEL, EGR1, MRGBP, ARL4A, FUCA1, PLEKHM3, PPP1R9A, PRDM11, ZNF618, RNF103, LYN, NXT1, MAF1, FAM222A, TMEM158, EPOP, EGR2, EMILIN3, IGSF3, YTHDF2, PRNP, TIPE1, KCTD12, MEX3C, SOX4, FEN1, IL17RB, FEM1C, RNF26, CDH11, PLD6, FIBIN, MBNL2, TNRC6C, ASB13, GRIK3, DEDD2, KLHL42, PIK3R1, SEMA6D, DACT1, ARHGEF4, BCORL1, RNPEPL1, RAPH1, TP73, ZNF525, NR1D2, APCDD1, BMI1, ADARB1, EPHA7, LRRC8D, SIRPA, PAQR7, KIAA1755, KBTBD8, ISG20L2, CELSR3, SDC1, PDGFC, CCNJL, SIMC1, ATOH8, SUFU, HSPA12A, PCDHA1
Column: 41467_2020_20379_MOESM8_ESM.xlsx-Significant-Gene_Name
Caption: its function by destabilizing its target mRNAs in the cytoplasm or preventing demethylation of **5**  Supplementary Data 5

Genes (235): ICMT, B3GNT5, FAM111B, BCORL1, RBSN, MBNL2, THBS1, APCDD1, TMEM117, ZHX2, CORO2B, ZNF384, CNNM4, CLMP, PPARA, FBXL12, LRRC8B, DACT1, NR1H3, RABIF, B3GAT2, TNFRSF11B, P3H4, AR, UBALD1, RNF26, FEN1, TMEM158, MRGBP, PLD6, SEMA6D, GLCE, VPS37B, PITX2, BTBD7, ZBTB47, TIPE1, ENDOD1, ATOH8, FUCA1, BTBD3, TGIF2, MAML1, SATB1, ZBTB12, ZNF391, R3HDM2, PRMT6, RNPEPL1, AUNIP, HECA, SIMC1, KCTD12, CDH11, NDOR1, HSDL1, POLR3D, ID2, SOX4, GASK1A, GAS1, DEDD2, INSM1, SIRT3, NR1D2, BTD, PODXL2, VPS18, RELA, PTPN21, NXT1, POLR3H, SIX5, KLF13, TRIL, TCAF1, PIK3R1, ADGRL3, HIVEP2, PEX10, CHSY1, TRAF5, MLXIP, CELSR2, MEX3C, ARHGEF4, BTG1, ADARB1, EGR1, ASPNAT, SYNGR2, LRP3, SIK3, RBPJ, TNRC6C, SUFU, P2RX5, RAB11FIP5, BOK, SIRPA, TRMT9B, FZD2, NR4A2, TNC, SRCAP, EGR2, CD320, CHDH, FNTB, PAQR7, NUDT10, PTCHD1, CCDC14, ZNF608, GPR176, KLF4, BCL9, FAM117B, USP54, CDC42EP4, MAF1, PELI2, SACK1D, RNF103, KLHL11, KIAA1755, MECP2, ZNF730, NR2F1, HSPA12A, DHRS3, IL17RB, B3GNT9, PPP1R9A, GAL3ST4, FARS2, EMILIN3, FAM222A, ZNF525, MANSC1, DUSP3, PDGFC, PXYLP1, CEP170B, NEUROD1, EXOSC6, KCNH2, KBTBD8, FEM1C, DIPK1A, GUCD1, SOWAHC, CDCA4, CCDC149, TMEM150C, PRNP, E2F2, MYC, RTL8B, NHSL3, SDC1, EEPD1, RESF1, CD83, TP73, ITGA5, PCDH19, NETO2, LRRC8D, ITPK1, ANTXR2, PLXNA2, NDP, ISG20L2, LYN, BMI1, NAB2, MESD, DGCR2, ARSD, CITED2, CXXC4, OPN3, GRWD1, STX6, AEBP1, INSR, PLEKHM3, KDELR3, EPHA7, ZNF618, TGFB1, RAPH1, CELSR3, EPOP, ASB13, SLC38A12, CCNJL, CBX2, FIBIN, BEGAIN, LYPD1, IGSF3, ARL6IP5, PRIMA1, FBXL4, DSEL, YTHDF2, SLITRK2, PCDHA1, SLC2A10, DUSP5, LRFN1, RWDD2A, PRICKLE1, PCDHB14, NR4A1, ARL4A, MEX3D, KLHL42, CHST14, UBOX5, PCDH18, ATRIP, TRIM62, TMT1B, GRIK3, PRDM11, SOX8, ID3, LRRC75A, ZSWIM4, JUND, CRTC3, ENC1
Column: 41467_2020_20379_MOESM8_ESM.xlsx-ALL-Gene_Name
Caption: its function by destabilizing its target mRNAs in the cytoplasm or preventing demethylation of **5**  Supplementary Data 5

Genes (1248): ARL2, CLK1, LRRC66, KLHL8, EPG5, SAMTOR, GDF1, NEURL1B, TMEM169, ALKBH1, JPH1, SLC7A8, ATP6V1A, CD151, YPEL1, EGR2, RTL8B, PSD2, UNC13A, PLK2, GRK3, TMEM268, SMAD7, HIF1A, EPB41L5, OAT, PRMT2IP, SIRT3, SLITRK2, ABCA9, GUCD1, MAK16, HS6ST2, CEMIP, BCAT2, CACNA1E, GABRB3, CD83, AXL, TBX1, TMEM254, BCAN, KDR, CFAP298-TCP10L, C1orf226, SEMA6D, HRK, ITGA6, NR1D1, KIAA1191, CDKL5, AEBP1, TMEM33, NIPA1, TAF13, ZNF440, KCNJ9, CARHSP1, SPARCL1, PTP4A3, COX11, PLCH1, UBQLN4, ART3, S100A13, RUMY4, MECP2, ELL2, SOD3, NABP1, SLC25A15, G3BP2, FGL2, CNIH4, MEIS2, RBSN, CSRNP1, EMP2, UGP2, QDPR, ZNF730, MDFIC, EIF5A2, PYGL, FUCA1, TMEM253, NEB, NCAM1, CHDH, PTPRG, ZBTB47, GLIPR1, UTRN, COX7A2L, ZNF622, RAP1GAP, RILPL2, PPP1R3F, PRKN, RNF128, ALDH3A1, EEPD1, KIAA1586, ANTXR2, FST, ST8SIA5, PTCHD1, CD9, SEMA3A, BMI1, TTC5, PPP1R1B, SERPINF1, TRIQK, TGFBR2, C4orf36, CREBL2, FNIP2, ST3GAL6, C5orf22, VSTM4, YTHDF2, S1PR3, URGCP-MRPS24, GMFB, ZER1, SDE2, FAM124A, F11R, JAZF1, RNF19B, NUB1, TNFRSF11B, BCL2L2-PABPN1, NIPSNAP3A, CEP57, CHST9, NEUROD1, TGFB1, SIK1, BORCS5, COL9A1, C3orf70, TUB, RAB30, CBX5, DPYSL4, RAPH1, TMEM47, MCCC2, CHM, PRR36, TENM1, TRAPPC6A, CDCA7, SYNM, PLK3, GDF15, GAL3ST4, LIMCH1, SLC2A10, CISD3, MKRN1, KLHDC1, LRRC8D, MRPS24, DCP2, CCDC14, FBXL20, SEPTIN14, GPR27, GSS, TTC39B, LRP3, PPM1H, MRGBP, TLE2, MORF4L2, GSTO1, LONRF1, GRIP2, DHRS7, HSPG2, INSR, KPNA5, UBE2H, CREG1, BEGAIN, DNMT3B, SEPTIN8, ID3, CDCA4, LY96, ATOX1, TSC22D3, PTPMT1, ABCA6, CLDN11, SPRED1, RRM2, HSPA4L, RGS6, GPAT3, NR1D2, FLOT1, RNF130, CECR2, SNX7, CRISPLD1, EPHA2, EMC1, ADAMTS5, ICMT, ZDHHC9, BCL9, POLR3G, CSF1, MYOF, MICA, COL23A1, TMEM250, SLC9A9, PDZD2, PTPN21, ELOVL6, BFSP1, FAM111B, CCNG1, RPS29, RAB3IP, EPOP, CACNA1H, MAP2, PHKA2, P3H4, B3GNT9, HMGB2, SLC8A1, NR4A2, PNMA2, CELSR3, SPCS3, PCSK5, PRMT6, BTD, NXT1, CITED2, ALDH7A1, POU2AF3, CPNE4, STARD7, RRAGD, KCNJ16, TFPI2, KDELR3, SPDYA, FANCC, DCLK1, DYNLT3, NEO1, ZNF384, TBC1D8, ENPP2, ATP10A, RESF1, MGARP, PLCXD2, RAB11FIP4, BOK, AIF1L, KIAA1755, MTTP, NDP, IFI44L, SMOC1, NQO1, BRMS1L, E2F7, SEPTIN11, TGFB2, KCTD12, LRRC8B, VTI1B, ZBTB8A, GSX1, ARL4A, PRXL2C, GJB1, ARPC5, TAF4B, NUDT10, MBNL3, PITPNM1, ARFIP1, PAQR7, ASAP1, EXOSC6, NPNT, AQR, ITGA5, SESN3, AHNAK2, EEIG2, BCO2, SIK3, PPP2CA, PRNP, NAB1, C9orf72, WDR17, THSD4, CFAP68, TG, CACNA1G, BCORL1, LIN7C, CFAP418, GLRB, CPEB4, C11orf71, ARRB2, DTNA, KIF5A, PLEKHA6, SPRY1, OSTF1, NHSL3, COQ8A, LIMK1, IPPK, FBXO33, PIP4K2A, GNPNAT1, TMED7, INSM1, CHCHD10, PITX2, RAD23A, GAD1, CCND1, WDR82, SOX4, NDUFC2-KCTD14, UXS1, CTXND1, SLC10A3, FARS2, MCL1, SYTL2, MYC, TENM2, UBE2B, ZNF441, SIX5, LYPLA2, SURF4, SMIM14, CCDC80, ELOVL7, ABCA1, SEPTIN3, TFDP2, TBC1D23, TMPRSS5, CDH11, PCDHA1, PTHLH, ZBTB12, VPS37B, GFOD1, PHTF2, IDE, SDC4, MOCS2, FAM222A, ADARB1, SLC25A42, STX6, LY6E, GPR176, ZMYND11, PRKAR2A, PLD6, SPARC, STAM2, WASL, EAF1, KLHL42, TNFRSF21, SATB1, TNFRSF10B, CRBN, LHFPL6, ZBTB41, GPR180, PEX10, SPRYD7, USP54, KLHL3, CHRNA3, USP19, KHDRBS3, CYRIA, CCND2, ANO6, IL27RA, TMEM25, CCSAP, TIPE1, DGCR2, ACSL6, SGK3, FMO4, PPARA, RABL3, PCDH19, PMFBP1, IRF5, GALNT4, TNC, DGKE, CDCA7L, CELF3, FBXO39, SLC19A3, SEMA5B, CXCL14, C1orf21, CACNG8, RAB23, TP53I3, PPP3CB, GBE1, FZD2, PLEKHM3, ACTN1, NPAS3, ABHD17C, FTL, CYB5B, MESD, JPT1, ZMAT4, RFTN1, TAF11, DCAF4L1, PODXL2, UMAD1, S100A16, MBTPS2, MED12L, TMEM150C, KRT18, HBP1, ZBTB4, NKD1, GOLM2, PPFIBP1, TENM4, ZNF395, PRR5L, TRIM62, R3HDM2, SLCO2A1, FEN1, COX7A2, DUSP7, ITPK1, CCNG2, NUAK2, CA10, PLP1, PTCHD4, COPE, CCNJ, MAPK1, SH3BGRL2, CEP55, PRDX3, CIPC, SLC20A1, PROSER1, E2F2, EVA1C, C2orf69, RAPGEF4, LIF, ZWILCH, ACADL, LYN, IFIT1, H4C3, OTUD3, SERTAD4, NRXN2, TNFAIP2, CDK3, PCDH1, SLC49A4, AGA, RNF26, FEM1C, BRSK2, IDNK, PEX12, BTBD17, PTPRT, LIX1L, STOML1, CMBL, DISP2, PGAM4, PSD, EPM2A, MUC19, RPS6KA5, ARHGEF10, KLF13, NR4A1, DUSP3, ZDHHC6, SUFU, CASP2, CRYZ, TBC1D5, PSMD10, SLC7A11, VIM, PDIA4, MYZAP, PCDH18, ITPR1, SQSTM1, APLN, POLD4, CHRNA1, LRFN1, DPY19L1, ANKRD13A, CAMK2N1, TGFA, CDC42EP4, SLC41A2, PLXNA2, ADGRG3, TNKS2, TUBA1A, SYNGR2, NGEF, CTDSPL, ASPNAT, CNTN1, DIPK1A, NDOR1, LIPA, CCDC121, TGM2, MOB3A, DPF1, RPS6KA1, FAM114A1, LANCL3, FDX1, MYO1B, GGH, STMN4, CRAT, IGSF9B, IDH1, SYT11, NEDD4L, SRPRA, TMEM100, NPB, ARHGEF7, MAP3K8, BMPR1A, GPC6, ABTB1, DUT, UBALD1, FAM184B, EPHA3, ATP6V1E1, GRIK3, HECA, SAMD5, PSMB9, FNDC4, SPTB, ZNFX1, NRAS, DRAM1, ALYREF, CCND3, YWHAE, HPS5, PLAU, NOTCH2, NR2F1, PCDHA11, MTURN, PDE2A, ECSCR, ZHX2, PCDHB14, HPRT1, ANKRD44, TXNRD3, MDP1, IQCH, PRKAG2, FAM168A, THBS2, TMT1B, WDR48, DNALI1, SAMD4A, NFKB2, NPAS2, PCMT1, PRKCE, ARG2, SUGCT, PDE3B, SPRYD3, SLC35G2, BAK1, SRSF12, SRD5A1, PCDHB4, ACTR10, SGCB, MED6, TWSG1, PPARGC1A, ATP1A2, SLC26A9, MPP1, BTC, COL13A1, RPS15A, SERPINE1, MYH15, PEDS1, CAP2, ROCK1, HMG20B, AKAP6, PLPBP, GATM, SSR3, COL2A1, RELA, OCRL, TMEM59L, CCNJL, ENDOD1, GAREM2, SPRED3, APBA1, CSRNP3, LAMB1, CD163L1, PXYLP1, LMO4, GAS1, MAGI1, GASK1A, F7, RAP2C, PCDHGA3, YEATS4, PRKAR2B, TSPAN5, ORAI3, OTUD1, JUND, ARHGEF4, MAP1B, PRIMA1, HSPA12A, CRACD, ANKS1A, POLN, YOD1, CHSY1, ADAMTS15, TMED10, CD24, NAB2, HIVEP2, DACT1, PLS3, HLA-A, BMPER, SLC2A13, PIK3R1, TGIF2, APOL6, COPZ2, AKR1B10, CDC50A, NBEA, FRMD6, NIBAN1, CLCN5, CERS4, CAP1, ARHGEF26, PRICKLE1, ADAM12, GPR155, PRELID1, RDH10, RAMAC, JMJD7-PLA2G4B, TMEM117, ZNF608, PELI2, BCAT1, CHST8, CLMP, EOGT, SLC17A5, FAM13C, TRIL, DYNLT2B, CPT1A, CYP1A1, CCDC88C, SLC38A12, ENOX1, FAXDC2, POLR3H, MSANTD4, AZGP1, IFI30, MAGED4, NDRG4, DNAH6, UGDH, SCML2, COL4A1, MRPS10, MTARC1, TFPI, TMEM35B, HYOU1, SACK1D, GSK3B, ITGA11, MAGED4B, SLC2A6, CDADC1, MYH7, CNPY1, IGSF3, RGR, ADAMTS18, P4HA2, SLC25A53, KCNIP3, ADGRV1, HIGD2A, OXCT1, PTH2R, MCF2L, SSH1, BBC3, ADGRL3, DEDD2, PTPN1, MEGF10, MXD1, LONRF2, CUX1, AVIL, RAB21, ADAM9, PTPRF, SLC38A3, C18orf32, PRDM11, SP9, METAP2, SUSD1, GDNF, WIZ, MCM6, ATP5MF-PTCD1, RTN4, ARPIN-AP3S2, EXOC2, MAP2K1, CHRDL1, ZNF525, MEST, FCF1, IL13RA1, SMIM3, RP2, KLF4, ANK2, GLCE, MYADM, TAP1, FMO2, PIANP, CA12, FBXL12, MMD, DHRS3, CCDC6, TOX, P2RX5, PLP2, MUC12, TIMP4, TFB2M, RABIF, WASHC4, NFIB, BTBD3, NECTIN4, PXDN, GRWD1, ATOH8, OSBPL8, KCNJ2, FBXO41, SNCB, ENC1, REEP3, SLC26A7, PAX8, CUL5, SLC25A5, MMP2, E2F8, ZNF618, STARD6, EML2, SCRG1, CNOT9, MTMR1, DOCK4, RAMACL, CNNM4, ARPC1A, ZMAT3, ACSS1, NOS2, SLC35F2, DGKI, SNAPC1, TRMT9B, EDNRB, ADISSP, TAFA2, PGAM1, CERK, LRRCC1, FAM217B, TESC, DENND6A, SLC35F1, SEL1L3, MAGED1, C3orf52, EGR3, MANSC1, INHBA, TRAF5, AMFR, BTG1, ZNF219, LYPD1, ADIPOR2, ARF3, SLC4A10, TMTC1, TCP11L1, INPP5D, ATP5MC3, KLHDC10, HSDL1, OSCP1, ZNF391, CDON, EFHD2, ASTN2, CD320, CD164, BTBD7, CDH8, RCAN1, MLLT6, ASB13, DNAJC1, FDXR, TTLL4, TAGLN3, SCN4B, CAAP1, CCDC149, IL1R1, SLC4A8, B3GNT5, GNG11, ERGIC2, DAGLA, PANK1, B3GNT2, SKP2, HMGA2, ASPH, STN1, SSR2, PRKD3, SMAP2, EGR1, GSC, EMC10, ACOT7, HMG20A, MDGA1, UPF3B, SPOCK2, EXT2, NRARP, IL33, TMEM255A, SLC6A8, GAS2L3, PTPRJ, CSF1R, SP6, FGF14, EMID1, TREX1, PDGFC, TP73, PEG3, DESI2, PLCB1, FIBIN, B3GAT2, TEX29, KYAT1, ADI1, PLSCR1, ABHD6, CKAP4, SMAD9, OSGIN1, SMIM8, INSYN1, PHEX, KLHL14, MBNL2, RPH3A, TMEM158, APP, DUSP4, NALCN, AK4, ACOX2, SPATA46, AASS, POLR3D, FZD8, ORMDL3, SLC6A6, PTPRK, PHYHIPL, ANKRD52, STC1, ERLIN1, CUBN, FAF2, S100A11, ACVR2B, LRRC75A, SPTY2D1, PLAT, OGDHL, SH3BP5, ACTA2, RNF103, NR1H3, UBOX5, AHRR, MOB3B, MASP1, CDC14B, SIRPA, SESN1, DSEL, NR2F6, ARSD, HINT1, ENKUR, CBFA2T3, MRPS17, GRAMD2B, SLC46A3, EMILIN3, SDHB, HMOX1, HMGCS1, SUCO, IL17RB, ARL6IP5, PRC1, NETO2, CEP170B, NHSL2, LOC102724428, RWDD2A, LAPTM4A, ID1, SVBP, ZDHHC20, MLXIP, THBS1, CXXC4, HNMT, FCHO1, ANG, SERPINI1, NRN1, OPN3, ZEB2, TCF7L1, NLRC5, KCNH2, LSM11, SPSB3, RNPEPL1, UNC80, DUSP10, CELSR2, ZSWIM4, TCAF1, CDC42SE1, PCDHGB3, PPP1R14C, ANK1, NACC2, F2RL2, PPP4C, NBEAL1, PRDM1, PCDHGB7, KPNA3, NCBP2, CNTFR, DPY19L2, C8orf33, SLAIN1, CAMK2A, CORO1C, MCMBP, SEMA7A, MCTP1, NUP50, PCDH12, CYFIP2, MEX3C, H3C10, MPZL1, THOC3, MPP3, CEMIP2, CRTC3, FAM117B, SPA17, PPP1R9A, NUP210, ARL5B, RBMS2, ROBO2, GOLPH3L, SOWAHC, NUDT4, AMOTL1, DUSP5, EPB41, ZBTB38, KLHL15, EPCIP, MAF1, KBTBD8, C1QTNF3, ZCCHC24, NEDD8-MDP1, CORO2B, ST7, CREBRF, SRCAP, PDGFRB, PPT2, CDK5R2, TEX15, SET, NTN1, PAPPA, PC, WAC, CBX2, PLPP6, NFS1, PLEKHG5, TMOD1, DLL1, CBX7, TACC1, COL4A2, MEX3D, NEK10, TNFSF4, ABCA5, GCH1, GFPT2, WBP2, CHRAC1, GLRA2, CTSF, PCNX2, GRAMD1C, YAP1, PLEKHB2, PERP, TNRC6C, CCDC47, NR4A3, EPHA7, TRIM34, TBC1D19, RAPGEF5, STAT3, CHST11, KLHL11, AGPAT5, VPS18, KCNA2, SLC29A1, NUP54, ADD3, IFFO1, C2orf66, CDKN2D, SSX2IP, HLA-C, SLCO4A1, NBEAL2, GNAQ, C4orf46, GLB1, LINC02798, FBN1, EFNB2, G0S2, RAB11FIP5, CXADR, CDIP1, CFAP20, ALDH5A1, UHRF1, SCD5, ISG20L2, B4GALNT4, SYNJ2BP-COX16, LRATD1, SIMC1, BCAR3, RAB27B, AUNIP, FAM8A1, GATA2, CD46, ELMOD2, XAF1, CCN4, SNX32, ALDH1A2, ELOVL2, SOX8, CNTD1, C11orf24, MAML1, IGFBP3, FNTB, RPA1, MOSPD3, ABCA10, ISY1, PRAG1, NPHP3, CPM, ZHX1, ZNF433, CHST14, ISCA2, LIN7A, RBPJ, RTP1, GPR137B, EFCAB14, DNAAF4, ID2, ASAP2, SLC1A2, NEDD9, PTGFRN, PCGF5, CAPN5, FBXO4, AR, DOCK10, UBE2V1, CREG2, SOX6, ADAM19, PILRB, CDC42SE2, DNAAF19, TUSC2, APCDD1, SCAMP1, CROT, NID1, FBXL4, TFRC, ADGRA3, SDC1, LDAH, ALDH3A2, MACF1, NAT10, AFMID, ZNF844, GULP1, ANXA2, RAB8B, PALM, NCEH1
Column: 41467_2020_20379_MOESM6_ESM.xlsx-DEGenes-Gene_ID
Caption: performed RNA immunoprecipitation sequencing (RIP-seq) in GSC11 cells for YTHDF2 associated RNAs, which identified **3**  Supplementary Data 3

Genes (1250): SIMC1, CLK1, ID3, SPTB, TGFB1, BCL9, LANCL3, SPCS3, SMIM3, CYFIP2, HLA-A, CERS4, CTSF, PDE2A, MRPS17, AIF1L, CDIP1, PILRB, ZBTB8A, CDC42EP4, RAB8B, SPSB3, PITPNM1, ITPK1, PDGFC, ZBTB47, ADARB1, NAB1, ZHX1, NUAK2, NUDT10, E2F7, MDP1, TNRC6C, SLC17A5, ITGA11, KCNIP3, WIZ, ACOT7, JMJD7-PLA2G4B, PPT2, FAM114A1, STAT3, SMIM14, RNF128, SUFU, KLHL15, EPG5, RNF26, SKP2, DRAM1, ST7, GCH1, AXL, NCAM1, MPP1, IDH1, NQO1, P2RX5, SPARCL1, CCNJ, GALNT4, TENM4, TUSC2, GSX1, ENDOD1, MYH7, CCDC149, STAM2, BAK1, KDELR3, SLC4A8, NUP210, WASL, PCDHB4, TNFRSF11B, POLR3H, ZBTB38, RAB30, FZD2, OGDHL, HMG20B, CHCHD10, YWHAE, INSR, RAPGEF4, CDC42SE2, ZNF433, SIK1, MTTP, CCNG1, FCHO1, CNPY1, FBXO39, TFDP2, OAT, DCLK1, RAPH1, TMOD1, EPHA2, TMEM35B, SMAP2, PLS3, POLN, CHRAC1, GPR176, FZD8, TWSG1, RNF103, SEMA5B, CAMK2A, MOCS2, KYAT1, BTBD3, MCM6, TEX15, SLC38A3, MEX3D, SQSTM1, H4C3, CRBN, CFAP68, EPB41L5, UTRN, STN1, NKD1, PLXNA2, C3orf70, ZER1, TNFRSF10B, CDKL5, GPR137B, ASB13, SIX5, ELOVL2, TMEM158, NFIB, FLOT1, TIPE1, GOLM2, IFI30, C9orf72, LMO4, MEGF10, NFKB2, CEP170B, FAM124A, PLK3, F2RL2, DHRS3, TRIM62, QDPR, MAPK1, GPC6, SEMA3A, NPAS3, WDR17, FCF1, TTC5, PRAG1, TBX1, BTD, SYTL2, MMD, ARL6IP5, STARD7, PSMD10, GRAMD1C, GATA2, MORF4L2, HPS5, CHST8, TIMP4, SP9, RAP1GAP, CACNA1G, RAMACL, EVA1C, GAREM2, SRSF12, MED6, ACTN1, NACC2, CHDH, CDK5R2, ATOH8, BTBD7, BCL2L2-PABPN1, DUSP5, ADAMTS15, REEP3, RNF19B, PXDN, STC1, NETO2, SET, CEMIP2, AQR, CNOT9, CD83, NAT10, SPRED3, ZNF384, LRFN1, NHSL3, COL4A2, CHRNA1, PLEKHG5, PRIMA1, FAF2, IFI44L, SLC29A1, SLC2A13, LYPD1, UBE2H, NIBAN1, TMEM268, GRK3, ALDH3A2, MBNL2, NPAS2, ARHGEF26, PLEKHA6, ENOX1, FAM168A, RAB3IP, CYRIA, BRSK2, SOX6, PC, MYH15, APCDD1, SRCAP, SNAPC1, RBMS2, DPF1, SCRG1, GLRA2, NTN1, G0S2, POLR3D, MCTP1, LIF, CBX5, ITGA6, KBTBD8, TMEM59L, CNTD1, GAS2L3, ALDH1A2, B4GALNT4, GRIP2, CELSR2, TMEM150C, SLC2A10, CREBL2, ZNF525, MKRN1, RNF130, ST3GAL6, ISG20L2, PTCHD4, SYNGR2, S100A13, RBSN, PTGFRN, FNTB, ITGA5, ACTR10, TMTC1, ARHGEF7, ERGIC2, TXNRD3, CTXND1, UBE2V1, OXCT1, RAB27B, SEPTIN14, TFPI, NABP1, P4HA2, DENND6A, MAP1B, ACVR2B, SEMA7A, PPM1H, PCGF5, SEPTIN11, FST, ASPH, SPRED1, SOX4, BMI1, NECTIN4, PPP1R9A, ZNF608, IPPK, ABHD6, PLK2, PRDM1, ZNF395, GNG11, ADGRA3, HRK, GDF1, KLHL14, MBTPS2, NALCN, ADAMTS5, FTL, CFAP418, WAC, KCNJ9, TSPAN5, NEUROD1, PCDH12, TNFSF4, LRRC8D, TSC22D3, UGP2, SLC1A2, LY96, ASTN2, BCO2, MEIS2, GSK3B, KCNJ2, DNAAF19, FAM111B, MDFIC, KLF13, SYT11, ATRIP, NAB2, NRXN2, BMPR1A, CPEB4, KIAA1586, TBC1D23, ZBTB41, B3GNT9, PHKA2, TCP11L1, MOSPD3, CMBL, PLP1, ATP6V1A, CREG1, SRD5A1, NR2F1, CHM, FAM222A, PGAM4, CACNA1H, NR4A1, CHST11, ADAM9, SLC25A53, PLPP6, THOC3, CFAP20, POLR3G, SOWAHC, PANK1, ZWILCH, ICMT, PTPRK, DYNLT2B, GABRB3, PCMT1, DNAJC1, SERPINF1, NUDT4, DNALI1, NEDD8-MDP1, LRRCC1, TRIM34, HIF1A, AK4, MAP2K1, EGR2, PPP3CB, ROBO2, CCNG2, INPP5D, NR4A3, TMEM25, MAGED4B, SLC25A5, LIPA, NEO1, TNKS2, CCND2, CCDC80, CACNG8, HS6ST2, PPP1R14C, CXCL14, GASK1A, ELMOD2, TMEM250, NBEAL1, NR1D2, FBXO4, PNMA2, C5orf22, MYC, SIRT3, MOB3A, SH3BP5, NR2F6, SGCB, ZCCHC24, NR1H3, PAQR7, E2F8, CXADR, EFHD2, NR1D1, NFS1, NPHP3, ARHGEF10, MTMR1, PAPPA, PHYHIPL, ANKRD52, ALDH7A1, WBP2, CELSR3, ASAP1, ARF3, ADAM19, CDCA4, SCN4B, HNMT, MCL1, G3BP2, LDAH, TG, KLHDC1, ARL4A, ALKBH1, ISCA2, BTC, DPY19L2, PEDS1, SCAMP1, ACSL6, SLC6A8, RAPGEF5, NPB, HMGCS1, NDRG4, RPH3A, EOGT, EFCAB14, CDK3, THBS2, PDE3B, RPS6KA5, ORAI3, NUP54, INSM1, LIN7C, FARS2, DPYSL4, TUB, ZSWIM4, KIF5A, SESN3, COPE, HLA-C, EGR1, NGEF, C1orf21, TBC1D8, SATB1, FIBIN, SLC41A2, SDC1, CCSAP, PTPRJ, PRXL2C, TCAF1, ZMAT3, TBC1D19, SIK3, SLC38A12, PPP2CA, ZHX2, OSGIN1, MXD1, PEG3, ADGRV1, RELA, STARD6, PAX8, RESF1, LRRC75A, KHDRBS3, MPZL1, KLHDC10, C11orf24, TNFAIP2, APOL6, PCDHGB3, HINT1, DGKE, ABTB1, CLCN5, TENM1, SEPTIN3, PRKD3, LIMK1, ZDHHC6, CHST14, PLEKHB2, RRM2, SAMTOR, MESD, RPA1, LAMB1, ZNF618, SERPINE1, AHNAK2, CISD3, KPNA3, RABL3, VPS37B, KIAA1191, IDE, EIF5A2, ABCA1, USP54, WDR48, PRR5L, SSR2, SMAD7, COL23A1, MCF2L, PALM, UNC80, GPAT3, OCRL, DISP2, C3orf52, GAL3ST4, DCP2, SYNM, CCND1, ECSCR, TUBA1A, SLC9A9, PIK3R1, TBC1D5, AMOTL1, MCMBP, PHEX, PTHLH, TMEM33, ZBTB12, DCAF4L1, ADD3, MAGED4, NDOR1, NLRC5, TNC, SUGCT, PYGL, TFRC, NEURL1B, YTHDF2, CA10, KIAA1755, MAF1, LIX1L, GRIK3, COX7A2, BCAN, PCDHA1, SLC10A3, ABHD17C, HMOX1, NIPSNAP3A, AEBP1, ANK1, CITED2, PLAU, CD164, SPOCK2, COX7A2L, CCDC47, ARPIN-AP3S2, SLC35F2, ACSS1, TFPI2, DUSP7, HPRT1, EAF1, PMFBP1, C4orf46, LRATD1, PIP4K2A, PTPRG, IDNK, LIMCH1, CCDC6, PDGFRB, MTURN, CKAP4, DGCR2, UBE2B, APP, MECP2, JAZF1, ZEB2, FBXL12, AASS, NEDD4L, TMEM117, MEST, AGA, PSMB9, CYP1A1, DUT, MSANTD4, OSBPL8, CUL5, BCAT2, CORO2B, PTCHD1, SMOC1, NEB, TFB2M, CACNA1E, R3HDM2, GATM, PRR36, STOML1, ART3, CDON, RP2, CAPN5, PPFIBP1, MEX3C, RUMY4, ATP1A2, BFSP1, CEP55, CDCA7L, RAB21, FDX1, GJB1, IQCH, PELI2, SLC49A4, ADAM12, GNAQ, LRRC8B, SNCB, CERK, FGF14, SLCO2A1, CD163L1, GLRB, NHSL2, HMGB2, IL27RA, ARL5B, SSH1, SLC25A42, NRARP, TMEM253, SLC26A9, TRIL, TGM2, LONRF2, CRACD, LYPLA2, PLAT, IGSF9B, METAP2, PRKAG2, PROSER1, COL13A1, DGKI, MAK16, UBALD1, RTL8B, SUSD1, ENC1, DNMT3B, SLAIN1, WDR82, SLC4A10, ACOX2, RTN4, MRGBP, KLHL42, ANKS1A, TEX29, HMGA2, PIANP, SDC4, MED12L, LHFPL6, TMEM255A, ASAP2, TAF4B, SACK1D, ARSD, DLL1, FBXL20, RAD23A, SGK3, ASPNAT, SPRY1, KCNJ16, PEX10, S100A16, COQ8A, GSS, ANK2, PRKAR2B, ANKRD44, SLC25A15, KPNA5, TACC1, TAP1, CSF1, AR, P3H4, TENM2, DUSP3, DESI2, ZMAT4, PRDM11, GLIPR1, CIPC, ORMDL3, SESN1, CHST9, PLSCR1, ELL2, MLLT6, PRMT6, EPM2A, RWDD2A, SLC7A8, TMEM169, ZNF622, SP6, ACTA2, CBFA2T3, MAGED1, PXYLP1, SDHB, CBX2, SMIM8, ERLIN1, RBPJ, FNDC4, EMILIN3, PRDX3, MASP1, SEL1L3, OTUD1, YAP1, ARPC5, BRMS1L, H3C10, ADAMTS18, PGAM1, MDGA1, HFE, FEN1, B3GAT2, PTPN1, GRAMD2B, INHBA, UBQLN4, YEATS4, HYOU1, SLC7A11, ABCA6, MAML1, USP19, LAPTM4A, CNTN1, NPNT, ZNF844, UBOX5, ITPR1, FAM8A1, SSR3, PRMT2IP, ZNF441, PRKCE, ATOX1, EPOP, C4orf36, LRRC66, PRICKLE1, RAB23, ZDHHC20, PCSK5, SLC35F1, AMFR, POLD4, MAGI1, EML2, ADI1, ATP5MF-PTCD1, CNIH4, RAMAC, GLB1, TMEM254, PTH2R, ZNF219, MANSC1, RPS15A, CUBN, BEGAIN, C11orf71, TGFB2, PTP4A3, SPTY2D1, ZDHHC9, NCBP2, RPS6KA1, SPATA46, FNIP2, CBX7, ENPP2, CCN4, PLP2, CAP2, BBC3, HIGD2A, DNAAF4, VIM, CYB5B, DUSP4, JUND, IRF5, BCAT1, NIPA1, TGIF2, ROCK1, OTUD3, COL9A1, ZMYND11, E2F2, TCF7L1, OPN3, MGARP, GAS1, CD9, IFFO1, IFIT1, PCDH19, MACF1, SLC20A1, FDXR, APBA1, PLCH1, ZNF730, MAP3K8, CDCA7, SEPTIN8, PLPBP, IL1R1, EEIG2, AGPAT5, FANCC, SPRYD7, IL17RB, RAP2C, CPT1A, C2orf66, CD46, DOCK4, SLCO4A1, SERPINI1, EPHA3, TAFA2, TRAF5, CHSY1, TMPRSS5, MICA, RDH10, GFPT2, NUP50, TAF11, TRAPPC6A, F11R, GMFB, PRKAR2A, AZGP1, SLC6A6, ENKUR, SIRPA, ARRB2, CDADC1, THSD4, SURF4, GRWD1, TRIQK, ZNF440, GAD1, HBP1, DACT1, SRPRA, FUCA1, CLDN11, GGH, ADIPOR2, COX11, PTPN21, KLHL8, BCAR3, NDP, GUCD1, EGR3, RTP1, ELOVL6, MYADM, CPM, IGFBP3, NEK10, ZBTB4, ANG, RGS6, CRYZ, EMC1, LRP3, SCML2, UHRF1, MRPS24, EXT2, NOS2, SLITRK2, MPP3, HSPG2, CHRDL1, YOD1, CSF1R, COL2A1, DIPK1A, CECR2, GLCE, ARL2, SAMD4A, NXT1, CTDSPL, CREBRF, SPARC, PRELID1, NUB1, EPHA7, EXOC2, THBS1, B3GNT2, SERTAD4, GBE1, KLF4, C2orf69, ARHGEF4, NID1, EMP2, NDUFC2-KCTD14, PCDHGA3, LYN, FBN1, MTARC1, ID1, FBXO33, AKR1B10, WASHC4, GOLPH3L, VPS18, PCDH18, ABCA10, SLC19A3, NRN1, GPR27, DTNA, TMEM100, SLC46A3, CDC42SE1, NOTCH2, JPT1, AVIL, PPP1R1B, CROT, DPY19L1, DEDD2, CAMK2N1, CAAP1, FBXL4, C1QTNF3, DUSP10, MCCC2, CUX1, PODXL2, ATP6V1E1, C8orf33, B3GNT5, CA12, ID2, PAK6, ELOVL7, HECA, MUC12, NEDD9, KLHL11, CXXC4, TLE2, SDE2, MUC19, AFMID, DSEL, UGDH, PPP1R3F, CARHSP1, FAM184B, ST8SIA5, DYNLT3, ANXA2, STX6, SMAD9, ATP10A, PITX2, IL13RA1, CAP1, OSTF1, ALDH5A1, EDNRB, UXS1, TMT1B, F7, PTPRT, TREX1, GULP1, PDIA4, MRPS10, PCDHB14, FBXO41, TMED10, ARPC1A, ABCA5, RGR, SPDYA, ISY1, EPB41, FMO2, PTPRF, NBEAL2, CCDC121, RRAGD, FGL2, CDC50A, ALDH3A1, C18orf32, YPEL1, SCD5, CCDC14, CRISPLD1, GSTO1, SH3BGRL2, GDNF, UNC13A, MYOF, CCDC88C, ARL4AP5, MOB3B, FMO4, HSDL1, TOX, PCNX2, COL4A1, PPARGC1A, PDZD2, TTLL4, RAB11FIP5, EFNB2, STMN4, SSX2IP, CEP57, CDH11, PLCB1, SOX8, TTC39B, KCNA2, PTPMT1, CREG2, CD320, CEMIP, CORO1C, PERP, PCDHA11, LONRF1, TAF13, BMPER, HIVEP2, RCAN1, SNX32, GSC, SPRYD3, PCDHGB7, IGSF3, S1PR3, FEM1C, TNFRSF21, SVBP, PPARA, SLC2A6, CCNJL, RFTN1, IL33, MLXIP, MYZAP, S100A11, KCTD12, PPP4C, CD151, EMID1, POU2AF3, TP53I3, ANTXR2, TRMT9B, MAP2, EPCIP, MMP2, SUCO, GNPNAT1, SLC26A7, COPZ2, BCORL1, PCDH1, ARG2, PSD2, DOCK10, NCEH1, CRTC3, AKAP6, CLMP, UPF3B, PLCXD2, ZNFX1, ANKRD13A, ADGRG3, RAB11FIP4, SLC35G2, CDH8, ATP5MC3, KDR, TESC, OSCP1, UMAD1, FAM117B, PHTF2, ABCA9, SYNJ2BP-COX16, C1orf226, CASP2, URGCP-MRPS24, TGFBR2, TAGLN3, BOK, GDF15, ACADL, CNNM4, ADGRL3, HMG20A, EMC10, ZNF391, NR4A2, SPA17, PRKN, CELF3, INSYN1, PLD6, KRT18, APLN, CRAT, FAM13C, TP73, CCND3, DNAH6, TGFA, PRNP, MBNL3, KLHL3, VTI1B, EXOSC6, CDC14B, CDKN2D, DHRS7, CD24, PRC1, DAGLA, VSTM4, MYO1B, TMED7, GPR155, NBEA, BORCS5, AHRR, ARFIP1, HSPA4L, HSPA12A, KCNH2, SOD3, RILPL2, ALYREF, AUNIP, JPH1, GFOD1, LIN7A, FRMD6, PSD, SLC6A16, BTBD17, SLC8A1, PLEKHM3, GPR180, NRAS, PEX12, CSRNP1, SAMD5, EEPD1, ADISSP, ANO6, SEMA6D, LSM11, CNTFR, TMEM47, XAF1, CHRNA3, BTG1, LY6E, RABIF, CPNE4, RNPEPL1, SNX7, CSRNP3, FAXDC2, RPS29, FAM217B
Column: 41467_2020_20379_MOESM6_ESM.xlsx-DEGenes-Gene_Name
Caption: performed RNA immunoprecipitation sequencing (RIP-seq) in GSC11 cells for YTHDF2 associated RNAs, which identified **3**  Supplementary Data 3

Genes (5): YTHDF2, NR1H3, APOE, ABCG1, ABCA1
Column: 41467_2020_20379_MOESM10_ESM.xlsx-Fig_7d-Gene

Paper: PMC7794382
